Paper: PMC11132317 (part 1 of 2)
Source: Rummagene, which extracts columns of genes from supplementary tables. Genes are given as human symbols even where the study used another organism, and not in the table's order.

Column: nihms-1995337.nxml-Table_2-Darkred
Genes (34): SAP30L, AHNAK, FYCO1, IRAK3, ANKRD40, UPP1, INPP5D, EPB41L2, PARP4, FOXN3, SLC15A3, ITGB5, FLI1, GIMAP8, C3AR1, KCNAB2, ZNF106, RGS18, PIK3CG, LHFPL2, SIPA1, TGFBI, KCNQ1, DHRS11, CDHR3, CD37, SLC37A2, RASAL3, SPN, KCTD12, TFAP2E, STMN3, ATP13A2, IFT27

Column: nihms-1995337.nxml-Table_2-Black
Genes (17): RASD2, SLC6A7, OTOP2, RAB37, OVGP1, CLEC2L, PPM1J, CPNE7, TRIM72, FXYD7, GOLT1A, SLC2A9, USH1G, PAAF1, SNCB, ADAM11, SNCG

Column: nihms-1995337.nxml-Table_2-Salmon
Genes (16): FOXO4, CHRNA3, COLGALT1, APOM, RBP7, TLN1, LRRC49, ZNF596, SH2D5, SRGAP2, PRSS3, POLD1, TARBP1, MIX23, TECTA, ARAP1

Column: nihms-1995337.nxml-Table_2-Purple
Genes (5): CBLN2, IL16, ARHGAP9, ABCA7, PRRG4

Column: NIHMS1995337-supplement-2.xlsx-Sheet1-Ensembl_gene_ID
Genes (1826): ABCC4, BTK, HEXIM1, SATB1, ADAM33, ICA1, PPEF1, ILRUN, P4HTM, POPDC1, LRRC14B, POLR2C, PPP1R3B, MMRN1, LINGO1, EXOSC5, TK1, DLEC1, CSF1R, CEBPZOS, ANKRD29, ARNT2, UCP2, MON1B, CCL5, SLFN13, ZFP36L1, PDS5B, COQ4, BRD9, DNMT1, ZNF418, HDLBP, MRTO4, HACD4, METTL1, ABCF3, MISP, SSTR3, SHKBP1, ARHGAP30, C3AR1, MFAP1, ZNF609, PAK1, INPP5D, BOLA3, TXN2, PKP3, TDRD7, ARHGAP15, NEFH, FBLN1, TNFAIP3, HLA-DRA, VRK1, VWA2, CENPH, TFDP1, TOB2, CGREF1, MKLN1, PRR3, COG1, PARP4, MRPL58, BEX2, STK4, SLC25A30, ALDH1A3, SNX19, NOL6, CHRM1, RAB39A, GDAP1L1, ALKBH3, GPR183, NR2F1, FAM111A, TATDN3, MLF2, TRAIP, SORL1, RFX2, NUDT3, ZNF517, PURA, PIK3CG, KYAT3, OPCML, TMEM184B, SP1, PARVB, PARVG, FNDC10, RAB26, CARD8, ATP5F1C, SATB2, DNM1, ADCY7, RFFL, SERPINA1, TMEM69, BAHD1, B3GNT4, MIEF2, GPCPD1, IL7R, SUN2, POLDIP3, ST6GAL1, P4HA1, ZNF106, CLEC2B, ATP6V0E2, SELENOP, PNMA6A, GLB1L2, CERS2, PARP2, TTC7A, MTF1, PEX11B, CCDC188, ZNF664, TIMELESS, PTS, P2RY8, FES, GNG13, KCNIP4, MMP2, CSF3R, CPED1, CASC3, CD300A, GREP1, GALNTL6, ASXL2, PYGM, MFNG, EXOSC9, ATP6V0A1, SPCS1, HERPUD1, PGAP3, GIMAP5, HBA1, CA11, GALNT14, LRRC25, ANKRD40, NUAK2, ANGPT1, TEAD1, DOCK11, KLHL2, ADORA2A, ACSF2, PHF19, NDUFV1, MXI1, ITGB2, PCDH18, AKR7L, PLEC, GBP3, SLC40A1, ISLR2, SLC6A12, RABEPK, ORC5, EGF, ZNF469, ZMAT1, U2AF1L4, GIMAP2, RASGRP4, WWC2, ST3GAL5, HLA-DPA1, ARHGAP5, CTBP2, TAF9B, RAB11A, HHEX, TOP2A, ADAM11, TMX1, NDRG4, CDC42BPB, RNF175, SLC30A1, GLDN, CA10, PA2G4, DSE, NKPD1, CORO6, RIN1, CBLN1, SLC5A4, OLFML2B, HBB, RBM23, ZNF554, BTN3A2, IFT27, TMEM266, SLC2A6, ARHGAP9, PHB2, CFAP157, CAT, APLP1, RGS18, MRPL30, FBXL4, ZNF667, BCL9L, ICAM5, YRDC, TSPAN13, HK3, CCDC116, GSDMD, SNX20, ZFR, RDH12, EEF1D, LETMD1, DLG5, MRAS, ST8SIA4, GPSM3, EMX1, SNCA, ATP5PD, GIMAP6, SLC37A2, SUV39H1, TNS1, CMTM5, NOXA1, MARCO, DYNC1LI2, ACSS1, CALCOCO1, TCERG1, DPYD, CDK2AP1, GRN, LRP1, SPART, GAP43, PDK1, F13A1, PARL, ZBTB37, ACOT7, PSMD8, CPQ, SYT7, ZNF432, BMF, PIGL, IKBKE, MYOF, AHNAK, SURF2, HEATR5A, ASCL2, RCN3, FOXN3, TGIF1, HBA2, PACSIN1, DRC5, IL23A, TMEM222, CEP19, TCIRG1, CKMT1A, FBXO8, KATNIP, CPNE9, LMF1, PEAR1, TRAP1, EEF1A2, SCRIB, TM7SF2, PRMT8, SLC12A7, RPRML, RCSD1, RASSF3, KLHL6, AP1M1, UBQLN4, CPNE7, PPP3CC, DOK3, ANGPT4, CENATAC, PARD3B, ALKAL2, CKMT1B, ALG14, SLC17A6, TMEM97, UPF2, IKBIP, CNPY3, CASS4, ZNF592, RIN2, KNCN, SMIM22, CLEC2L, C16orf54, ZFYVE9, STOML1, SH2B3, KLRG1, MYBPC1, OPN4, H2BC6, NOMO1, SEC61A2, ZNF618, TRPC1, RGL2, NEFM, MDH2, NDOR1, TRAF3IP3, DHRS11, NCCRP1, RIBC2, RARB, HMCN2, NPFFR1, CIART, ODAD3, COL27A1, ZNF112, PPP1R1C, FCHO2, TBL1X, DOCK8, CA14, FUT3, ARSG, AACS, ARHGAP31, CEND1, SLC35E3, GPD1, IKZF3, SCART1, LILRA1, FBXO16, MRC1, TGFA, MSC, SNX10, CD37, ERI3, CHST8, CD53, ARID1A, HAVCR2, IGFN1, TEP1, MBNL3, SYTL4, DRD2, ARL6IP6, AKNA, HIPK1, GPR146, VMA22, RTTN, SCTR, SAXO5, JAML, NOTCH2, MTERF3, NCS1, SLAMF6, AFF1, EID2B, LSM5, SLFN12, CDC42, H2BC5, DHX57, ZNF558, SAMD4A, PLCG2, SGSM3, CRTAC1, RNF126, PPM1J, CSF2RB, ZNF540, MRPS10, SYP, BBS9, POLR3F, IFT122, CXCL12, PIK3CA, UBTD2, CBL, AGAP4, SNX33, RHBDL3, CHCHD6, KDM1B, TRPS1, STMN2, TNFRSF10D, NAGPA, MRPL55, STAB1, IL6R, IGF1R, CDH26, MED29, TRIM8, HIPK2, MIX23, SLC4A5, C1QA, PLIN4, SETD4, MRGPRF, PDCD2L, RARS1, TMEM209, WDR76, NPR1, IGF2, WAS, PXN, SLC7A6OS, CRTAP, LAIR1, NCOA6, PLA2G4C, WBP2NL, RACGAP1, GLMN, FAM78A, GNGT2, KCNAB2, FZD2, SSH1, CPLX1, IL17RB, TBC1D2B, TTC39C, ARAP1, BEX4, AKT1, NOP58, OPHN1, PRCP, PIGV, SLC9D1, TGFBI, BABAM2, ABCA5, KIF12, MANSC4, H2AC6, COLQ, TMEM128, ZNF518B, ANKRD16, LAMP5, MRPL2, CABCOCO1, APBA1, PRKCH, AXL, SYK, CRYM, LOXL3, ARHGAP29, CLBA1, MED1, EXOC1, SNRNP48, PPIL6, PEX11G, H2BC4, ZFR2, MFAP2, TAL1, DMKN, GABRA1, NIFK, CXCL16, WNK4, SELPLG, TMEM160, FCGR2B, OTOP2, FGD5, SLC25A11, ZBTB16, COX7B, PLXDC2, ABHD12, MAN2B1, ASPN, FLT4, DTNB, FILIP1L, UTP11, ATCAY, SLC15A3, CD74, TRIM67, ZNF813, DLL4, FZD1, DEXI, UTP15, IDH3G, FGD6, SNAI3, RBP4, MAK16, CDC14A, ITGAM, UBXN6, GDAP1, CMTR2, FBXO30, INPPL1, ADHFE1, RECQL4, GSDME, NAPA, MECR, DMWD, UNC80, STAG2, TRIM45, ZNF334, PLK2, COX6B1, TDRD5, ELK4, DCAF16, NDUFC2, SF3B4, PDS5A, TNFRSF8, ZNF883, IGF2R, MEIS1, SELL, DDR2, GARNL3, IFT25, HCFC1, FMNL1, FIBP, ARK2C, EPHA8, NUP93, SPAG7, RBIS, WAC, SCUBE1, CNRIP1, HPRT1, LYPD6B, TOM1L2, ASIC2, TRIM38, MS4A4A, HIC1, MS4A15, SUPV3L1, DHFR, CGAS, MIS18BP1, HLA-DOA, SLC16A3, FAM174B, ACTR3B, RFLNB, TRIM7, MEGF8, NIT2, CAMKV, RRM2, RBM4, RNF181, MACROH2A2, ABCG5, KLHL35, JMJD4, LAMA5, TBCB, SOS1, FCGR2A, CHMP2A, MEIOB, CMTM4, HSPBP1, IQCE, SPDYE3, HNRNPA1L2, DENND11, PRDM1, ZBTB38, OPTN, UBXN8, TLR3, VDAC3, SFRP4, HEPH, SYNPO2, CDK5RAP2, P3H2, ZFHX3, TASP1, KIF13A, HRK, PBLD, EGLN1, RND2, GPX4, STMN3, XKR4, NFATC4, DCAF5, ERGIC1, ANKS1A, WBP2, PSMA3, LDB3, DCTN3, SLC6A15, TGFB1, NPM2, DCAF12, RBMS2, ZNF365, KIF5B, PEX16, BMI1, DCAF8, FMNL2, KCNE3, CFC1, NANOS1, NMT1, TAC3, RCC2, AK9, KLC3, ANGPT2, TNFSF8, SORT1, CTNNBIP1, RAB3A, SH2D5, WDFY4, LCA5, METTL6, SLC17A7, SLC26A6, LRRC20, WIPF2, ETS2, NRGN, MPST, KCTD12, SETD7, DCAF4, YY1, PPP2R1A, CDHR1, RGS4, MLEC, MYG1, VPS33B, TMEM71, PROB1, SLC4A2, SPRYD7, HGFAC, RBM3, ELF4, TYROBP, RCC1, BRWD1, ZHX1, TINCR, ARMCX3, RIPOR3, CYP2E1, SV2B, PALS1, COBL, ROR2, PI4K2A, RNF166, VSTM4, C8orf90, CYGB, FAIM2, NPPA, HACD1, FADS6, CPVL, ZC3H7B, STXBP4, HGSNAT, TTC39A, MGST3, LUC7L, G0S2, TRIM56, CCDC88A, SAMD15, SNRPB2, ABHD11, ZNF682, ERMP1, CYFIP1, MARCHF1, ARHGAP40, PGM2, RAPGEF3, SRSF2, CHRNA3, QTGAL, ZBTB1, SPOPL, RHPN1, SH2D7, NLE1, MTUS2, GNA13, LRRC49, ACVR1B, CABYR, BDH1, DNAJC30, KHNYN, SFT2D2, ASAH2B, RBP7, KIF3B, ITGA4, CFH, ADCYAP1, DCUN1D2, IKBKB, MARK1, MARCHF8, TOMM20, ZNF853, DDX55, TMEM140, SRSF5, PTAR1, ZBTB10, NTN5, DMRTC1, CZIB, GJA1, ALKBH2, CDH23, PLEKHA7, CREBL2, LPCAT2, KREMEN2, SPIDR, AMOT, UNC119B, IFT140, SAMSN1, ZIC3, ZNF217, DCTN6, CIITA, EPS8, ZMPSTE24, TRAK1, RBM11, BEX1, GRIK2, TMEM178A, MRRF, PIK3CD, GPR12, MARCHF11, ETV4, NOTCH4, PPM1D, TAF3, ERICH5, C1orf50, ME3, RBM48, CTSZ, POFUT4, SOCS7, CDKN1B, PRKCG, KCNJ8, MS4A6A, KPTN, TUBG2, DOC2B, PPP1R15B, GID4, SNCB, GSTA4, BBS5, NRSN2, ACTR1A, HIPK4, AHRR, MAP3K8, WNK1, ZNF385C, H2BC21, SYT5, PPP1R2, NRN1, MED4, ITGA5, NDUFS4, PRPF38B, REEP6, AQP8, RGL3, DDIT4L, POU3F3, IGFL4, MEFV, KMT2C, LILRB1, HIGD1A, TRAF3, PSMG1, PDCD5, SLC25A3, TMCC3, GRAMD2B, ARMCX5, MBNL1, KLHL36, CD7, APOBEC3F, C1QB, EIF3K, AR, ERCC6, TLR5, UQCC1, ATG16L2, ADAT2, PTPRH, BTBD7, APOM, ABHD14A, TRAM1L1, PRDX2, YPEL4, CTSS, AMY2B, LPP, PNPLA6, EBP, MYO18A, B3GALT6, AOAH, ZNG1E, CCN4, SLC34A2, P2RX7, NEUROD1, RUBCN, SLC38A2, GCAT, SMPX, PEAK1, LILRB2, SCIN, IER3IP1, MAPK3, ARF5, SLIRP, RNF157, FCGRT, UPP1, RANBP1, AMY2A, GOLT1B, SKI, S100A4, SLC6A7, CFAP100, THADA, PEMT, CD4, FARSB, TOR1AIP1, REXO5, LYZ, AKR1C2, KCNH8, USP46, ZNF616, CTDSP2, TLR7, VARS2, ACR, ARF1, STX18, PGM5, DOK2, DUSP18, HSD17B8, INAFM1, PSMC3, CMTM3, DNM1L, STMN1, LBHD2, RCOR2, ATG9B, SLC41A1, DEAF1, PNMA3, PSMB4, KCTD2, MAN1A1, PSMD13, GRM7, PEX39, HS3ST5, ATP6V1E1, TRIM46, CDC42SE1, JCHAIN, ALG1L2, MKI67, PBRM1, SDHAF4, PSMA5, NFATC2, ADAM10, ROCK1, NDUFA5, LRP5, SULT2B1, ACOT4, HIVEP1, PALLD, FECH, TP53INP1, MR1, IQGAP1, TTC19, TMEM138, MINK1, CDK11A, MYO7A, ERCC3, OTUB1, NEDD1, PYDC1, TBC1D14, CABP1, PLXND1, DECR2, KIFC1, IKZF1, THOC7, ZFP36L2, NWD1, CTLA4, COPS7A, TNFRSF1B, KLHL5, TGFBR3, MTPAP, EEF1AKMT2, CD302, PCK1, SERINC2, SMIM45, ABCB6, ATP1A3, PLEKHA1, POPDC2, RASAL3, TMC6, NFAM1, UNC5A, PLCXD2, TARBP1, ZBTB18, MAFG, CGNL1, TVP23C, DEK, TUBB4A, NKAPL, DNAJC21, WDR75, COL24A1, NCAPD2, KMT5A, CELSR2, FOXO4, TLN1, GEN1, ABCB9, NEFL, MS4A7, CALHM2, TOP1, CHLSN, MSTO1, TIMM23B, PRR33, NEK9, TGFBR2, ADGRE1, CD58, RAMP2, IL18, NT5C2, LRP10, WSCD1, RIN3, TRIM5, FGD2, WIPF1, NFKB1, RASGRP2, RANBP17, CPSF2, CACNG3, SYCP2L, C6orf118, ZNF14, PHF8, DPAGT1, NDUFS5, DENND5A, MOB1A, WDR81, PGGHG, PDCD6, KY, RUNX2, BIRC2, TPBGL, BEAN1, SLCO2B1, NACC2, TMEM273, PPIA, CGGBP1, GALNT9, BMERB1, RFX8, FMO1, TECTA, ZNF629, EIF4EBP2, PIK3R6, THEMIS2, ELAVL2, MYO10, OR7D2, ECH1, MAMDC4, COPE, CWF19L1, PMS2, SCYGR4, SSBP1, VPREB3, MYH9, NPY1R, BLCAP, STXBP2, H1-2, CYP2C8, CCR5, POGK, SNRPF, ZDHHC7, FAM13A, WASF3, MTCL2, ENY2, BLTP2, TBC1D24, ENTPD1, VENTX, AIDA, ZNF449, RRN3, POGLUT3, MDH1, HSD17B11, MSR1, ARHGEF6, INAFM2, STX1A, ZNRD2, ITPA, ZNG1F, CD84, ZBTB47, TMEM130, HMGN2, HUWE1, TOMM40, PLXNB2, ATP6V1F, NDUFAF3, FXYD7, JHY, IL16, THY1, IQGAP2, RASD2, ENOSF1, NMRAL1, POLA1, XKR6, ARHGAP42, ALDH8A1, MYO1H, KIF1C, AIG1, FBXL2, PCSK1N, PAAF1, DYRK1B, REEP4, RAB27A, PLXNB1, IL10RA, NTNG1, FGL2, GAREM2, BBOF1, LYSMD3, MORN3, KAT2B, GPC1, DYNLT5, ITGB8, CSF1, MID1IP1, FCGBP, CALD1, STON1, GALNT2, PPP6R1, C1QTNF4, SNTB2, TFAP2E, CPNE6, HS3ST2, MORN4, ARHGAP35, RUNDC3A, DNAAF11, MGAT1, RBM17, SWAP70, CD2, TMEM14B, CHL1, BZW2, SLC16A6, ZNF251, CDC123, LRIT2, MAP4K4, SLC7A8, ADGRG6, HEXB, TLR8, MAP1LC3A, MSH5, TMEM54, GLOD4, ACRBP, ABLIM2, PPARA, SYT15B, RAI14, BCAS2, FLI1, LIN7B, LY96, LRCH4, SYT15, CERKL, PPME1, LAMB2, CAMK1G, SNX2, DEGS2, NPPC, SKAP2, ARL10, DDX25, SEPTIN1, DPH6, RTCA, HPCA, CSF2RA, LPIN3, DDX41, CIPC, SLC2A5, BHLHE41, DDX23, CARMIL2, PTPN22, BCAS4, TMT1A, NUTF2, H3C6, CMKLR1, SKOR1, CSMD1, TMC4, COXFA4, MANBAL, PRKAR1B, VANGL2, PIANP, CD300LF, DIAPH2, SRMS, STK17A, LRRC9, VASH1, SLC35G2, RNF185, NTAN1, CMSS1, PCDHGB6, SYS1, ATP5MC3, PTBP2, CNOT8, PIK3R5, ARL6IP1, MPDZ, TKFC, SELENOM, ZFYVE27, ZDHHC23, MTTP, H4C8, AMMECR1, NT5DC1, NAA80, C6orf141, CDRT4, SRGN, STK32A, ARHGDIG, MAPRE3, SMYD5, YAP1, COQ3, CETP, SYN1, MSL3, FYCO1, PGS1, RILPL2, RUNX1, COX6C, TFEC, TM7SF3, TLE4, PIGBOS1, DNASE1L1, DOK1, USH1G, GIMAP1, TMEM163, FRMPD3, DRC7, CPM, TBC1D9B, HLA-DMB, SLC2A9, PABPC1, SPATA7, DHRS2, CCR2, DIABLO, ORC3, MRPS17, TPM2, SLC25A22, TBC1D1, TOP6BL, F5, SYTL3, ACSL1, COL28A1, VSIR, CCDC102A, SAP30L, ATP10D, DIPK1B, C1orf56, PTPRC, ZSWIM8, SRM, NME5, BCL2L15, A2ML1, TBL3, SCIMP, PAN2, SMIM7, RTBDN, COX7A2, ATP5MJ, TGIF2, C5AR1, DYNC2LI1, CYTIP, TTC8, SIRPB2, CHAF1B, SMKR1, PALD1, BBX, SDCBP, CEACAM1, RASL10A, CARD9, VAV1, P2RX6, LIPH, LHX9, CALM3, TIMM17B, ACTN2, ZFAND2A, PAPSS2, CPEB1, SVOP, ANTXR2, CDHR3, HPS3, NDUFB9, VEZF1, IGFALS, LCP1, ZHX3, S100A3, PTPN14, TMEM125, FLG, PLXNA3, RNF144B, ZDHHC2, HSPA6, VNN1, MYPN, RBX1, RRP9, UBAP1, C2CD2, ATP6V1G2, PRSS27, ZFP91, FN3K, AKR7A3, TEAD2, LYNX1, FOXJ1, PTAFR, ZNF780A, SNCG, HPGDS, MGAT4A, SCG5, NGEF, KCNQ1, GIMAP8, ACP1, SCN1B, PHEX, RMND5A, MED6, SMARCC1, ACACA, KLHL8, HARS1, ITSN1, MSL2, ATP13A2, ZSCAN29, CALY, FCRLA, TRAPPC1, BICD2, SV2A, GSAP, SPIRE1, MACIR, CDC45, ADAM32, WDR54, CLDN7, VSTM5, GPR161, OGFOD1, PLA2G15, TOR4A, NDUFS8, HBQ1, BAIAP3, MPV17L2, GOLPH3L, EXPH5, FCHSD2, RNASET2, ANKRD39, MAML2, RBM47, CCDC88B, SFXN3, CYB5R1, UQCRC1, ARHGAP45, GPR26, COL8A2, FAM90A1, TRMT11, GLRX2, RFTN2, GALM, POLD1, ATP5MC1, HHIPL1, BPIFC, DIAPH3, C11orf21, H2BC12, RABEP1, SASH1, PRKX, THTPA, PKIB, OLFM1, ZCCHC17, CD48, INHA, KLHL17, NDUFA6, LIMK1, TMC8, RNASE6, CD86, HACL1, PRSS3, LANCL2, MPI, IL10, CTSV, WNT10B, SNRPA1, TSR2, SLA, PRRG4, S1PR3, CDC26, CHDH, CD300C, SPN, C6orf136, H4C9, FAM167B, MPHOSPH10, CIZ1, H2AC11, MAF, ITGB1, IRAK1, TAFA3, POLDIP2, ITGAL, PTCH1, SLCO3A1, GABRB2, SMIM10L2A, PTPN3, MFN1, ELF1, HLA-DPB1, TCF4, FYB1, MTSS2, ITGB5, DENND2A, CDK7, OCIAD2, NYNRIN, PYGB, AKR1C3, HECA, NECTIN1, PIK3AP1, FLT3, CALCOCO2, ZNF596, AK8, KTN1, STX1B, WASF2, PLD3, ELAVL4, C1QC, ITPRIPL2, FANCC, MRPL15, SNX18, CASP1, CARNS1, GOLT1A, C17orf67, LUC7L2, SLC25A48, SERPINF2, RARS2, PLCG1, TRAPPC2L, CARD6, ZNF704, TAF11, NECAP1, KLHL21, NAP1L5, ACTR10, GAB2, PRMT1, ERG28, EIPR1, CDYL, ARFGAP2, SPINT1, HSPB9, COLGALT1, UROS, NCF4, KIF22, MPP3, NT5C3A, PFDN2, MAL2, AP2M1, CKB, FAAH, CCNH, FKBP1B, CXCL9, UCHL1, TMOD3, USP11, DTD1, CD93, PNMA8B, PSMD12, CDK6, MERTK, OSBPL9, RNF130, HIGD1B, PDE4DIP, RGS12, CXCL14, ZGRF1, MPRIP, RS1, GPI, TRNP1, KCNIP1, CCDC69, OVGP1, RHBDD2, RASSF5, ANAPC13, NAT10, STAT6, ALB, PDIA6, ABCG1, WDR6, CEP104, PTPN21, ABCC6, CHGA, SLC5A3, KIF17, PHF7, GDF11, MOB4, MANBA, SMIM10L2B, TMEM151A, PRKRA, NT5M, SASH3, ISCU, RASL11B, INA, GSTZ1, CHAF1A, SRGAP2, REL, RNF115, SGK2, MMAB, VNN2, LCMT1, NRIP3, RTN4R, SH3PXD2A, ATP5PO, PCYOX1L, HSD11B2, FLII, PSPH, IL13RA1, PYCR3, LTA4H, SYCE1L, C9orf40, ZNF534, TRAF5, NIPSNAP1, NIN, NOD2, STARD8, STEAP3, LYRM9, USP21, ATM, COPG2, RNF145, TBX6, GPR132, MPZL1, ATXN1, TRAPPC6A, ANKRD54, KLRB1, ABHD15, TMEM255B, ALG9, KMO, SDR16C5, WNT11, GBP5, SGPL1, MRPL32, SEZ6L2, MARF1, EPB41L2, FOXD4, GIMAP4, PLA2G4A, RALBP1, SSH2, RXRA, TP53I3, GABRG2, CFP, SOCS4, KLF13, RP2, STUM, CTNNA1, SGSM1, PARD3, PIWIL1, RCBTB2, ALOX5AP, PREX1, PCSK2, ENO2, ATP6V0D1, AGK, ACE, CAPNS1, FABP3, LHFPL2, QPCTL, FOLR2, SAMHD1, ZNF143, CHRNB2, SYNGR3, TIE1, INO80C, MPC1, NGDN, BCORL1, IRAK3, ARRB2, PHYHIP, NSF, CD3E, SRGAP1, NCKAP1L, TLR6, CARD16, JADE2, CACNB1, RGPD5, HP1BP3, BRINP2, TAF6, VSTM2L, CFAP184, GPR160, IRF5, GLB1L3, RNASEH2C, SLC7A4, RANBP3L, NPC1, TIMM23, DCBLD1, CLIP2, IER3, TRPV3, TNFSF13B, TCF12, CIRBP, PSMB2, PLXNA1, LRRC40, CXCR4, KIAA0513, RGP1, C3, DOCK2, LRP4, ABCA7, IL27RA, GAPT, ZNF441, RTL8C, MYO1F, ENAH, ZNF646, MPV17L, PTGS1, FCRL6, TSPAN7, GNG3, SPRYD3, SIPA1, NOC4L, GPRC5B, PRRT1, TNS3, SMTN, ARID3A, FAM162A, RTN4RL2, VWA7, SLC9A4, C20orf203, FLT1, RAB37, DUSP16, RAB29, GSS, KRT81, TAB2, NEUROD6, CDH20, MINDY1, CALHM6, CXCR6, C9orf50, LPAR6, LRRC32, PRELP, TRIM72, TMCO4, CHRDL2, ZNF18, CCDC9B, GLIPR1, GK5, GCN1, CBLN2, CRB2, SLC20A1

Column: NIHMS1995337-supplement-2.xlsx-Sheet1-Gene_name
Genes (1829): GLRX2, TM7SF2, RCOR2, FABP3, MARCO, CD74, FN3K, CCDC9B, OCIAD2, ATP5MC1, RNF144B, ACSL1, TCF4, VAV1, ZNF18, PALS1, PAK1, CYP2B6, WAS, FXYD7, LAMA5, TUBG2, NACC2, NFAM1, MED4, SNX33, MAN1A1, NCS1, MYPN, PPEF1, GLB1L2, CPSF2, ZNF449, CSF1R, TGFBI, TRIM67, LINGO1, SYT15B, PI4K2A, MR1, DTD1, POLD1, RHBDD2, TIMM23B, STMN2, TMEM69, FZD1, LIMK1, GEN1, CALCOCO1, PRR3, SFRP4, REXO5, TPM2, RGPD5, PPP2R1A, DMWD, CMSS1, C9orf40, CFH, YRDC, KIF22, TTC39A, TEAD2, MAP3K8, WNT11, NPFFR1, RCC1, SLC12A7, BCORL1, MAN2B1, STARD8, ANKRD29, KAT2B, ERI3, ICA1, C1orf56, CD58, PRKX, CAT, SELPLG, CMTM3, RIN1, CSF1, SMTN, PTAR1, HLA-DMB, UQCRC1, PRDX2, DOK1, CKMT1B, AK9, REL, WDR54, RIN2, MGAT4A, TCF12, ARRB2, ATP5PO, CXCL9, SFT2D2, COL28A1, ACTR1A, PGS1, TOP1, EIPR1, METTL6, PSMD8, NDUFAF3, TMCC3, CHRNA3, MID1IP1, ZNF251, EPB41L2, PLEKHA1, TGIF1, NCOA6, ATP5MJ, DCAF12, CXCR4, CYP2E1, POGLUT3, RTN4R, ZNG1F, TIMM23, CPNE7, CNRIP1, ZNF592, ANTXR2, RAB29, F13A1, ZFHX3, TMEM130, ZHX3, PLEC, CARD16, LPIN3, NFATC4, PLA2G15, TOB2, TRPS1, HLA-DPB1, RANBP1, RASGRP2, ZHX1, GSTZ1, CHST8, FCRL6, SYNGR3, INPP5D, GPR12, MMP2, SV2A, TGFBR3, VASH1, RARS2, UCHL1, FZD2, MSR1, SMIM22, DUSP18, DNM1L, CDC26, CHDH, WNT10B, VSIR, PGM2, NMT1, UNC80, NFATC2, CYFIP1, PSPH, TEAD1, CCL5, CMTM4, SPCS1, OPCML, PPP1R15B, CDC14A, CALY, MSTO1, KHNYN, RFX8, KCTD2, ELF4, SLC26A6, MACROH2A2, CXCL12, NCKAP1L, RECQL4, EEF1D, IQGAP2, CALD1, ZIC3, SLC5A3, LAIR1, KIF13A, PPIA, AHNAK, MS4A6A, C1orf50, HEXB, ANKRD39, DNMT1, BMF, SPAG7, RXRA, PRMT8, NAP1L5, MGST3, MYOF, PARVB, TMEM209, FCGBP, GPR26, CYTIP, BEX1, HEPH, APOM, HP1BP3, KNCN, CD300C, EGF, RTN4RL2, TAF6, ERG28, STK17A, ZFR2, DDR2, RFTN2, CEND1, LYRM9, PKP3, TTC8, BCL9L, TATDN3, SF3B4, BLCAP, KLHL35, GALNT2, MTSS2, HLA-DOA, COPG2, NTN5, SNX18, DOCK11, HBA2, PLA2G4C, NDOR1, FANCC, VSTM5, AKT1, CNPY3, CRTAC1, GARNL3, SSBP1, SLC16A3, CRYM, HSPB9, PPP1R2, FES, CDK7, MFAP2, INO80C, CCN4, C20orf203, GLIPR1, PSMB2, H2BC21, TLN1, GNGT2, ARF5, U2AF1L4, PGAP3, CENATAC, FMO1, DRD2, ARHGAP31, SSTR3, TOP6BL, BTBD7, NCCRP1, GABRB2, NOTCH2, NDUFS5, C3AR1, FBXO16, TRAPPC1, CTSS, MPRIP, SLC40A1, SLC25A48, MARCHF11, ITGA4, FLG, TBC1D1, SMIM10L2B, CNOT8, RFFL, TNFRSF1B, MPST, STX18, OPN4, RTTN, BICD2, DEAF1, LHX9, RFX2, LCMT1, BBS9, IL7R, SORT1, CKB, TSPAN7, CCDC69, TMEM97, CXCL16, RDH12, TMEM14B, GALM, IER3IP1, NEDD1, PYDC1, FCGRT, ODAD3, TMC4, CEP104, OGFOD1, MS4A4A, TMEM273, FUT3, DHRS2, HECA, BCAS2, PLIN4, NEFL, ZNF646, B3GALT6, FAM162A, RABEP1, DHRS11, AP2M1, SAXO5, GBP5, RANBP17, BLTP2, BDH1, C1QC, PFDN2, KTN1, OVGP1, CELSR2, CYB5R1, XKR6, SNX10, TYROBP, TFDP1, MRPS17, PLXNA3, MORN3, ZDHHC7, SKI, DCAF5, SYN1, ZBTB47, GIMAP5, CORO6, NOTCH4, ACRBP, DLL4, BEX4, CACNG3, TLE4, SGPL1, BABAM2, ZNF667, MPHOSPH10, MSL2, LILRA1, ARNT2, DNASE1L1, GOLT1B, DOCK8, SCIMP, TBC1D2B, CETP, H2BC5, C8orf90, RBX1, MTPAP, ACSF2, NGDN, MDH1, SYT15, NOC4L, RNF181, TRIM8, DMKN, MTF1, ELF1, ABCF3, MMRN1, CTBP2, PLCG2, TSPAN13, NSF, MPV17L2, FOXN3, SPART, ARHGAP30, BAIAP3, ITGB8, PLD3, TNS3, NTAN1, GID4, SNX2, PLXNA1, MS4A7, PIGL, ST8SIA4, GLOD4, SSH1, ABCC4, USP46, ITGAM, CEP19, SELENOP, MPC1, CENPH, PLXNB1, LHFPL2, ZBTB16, DCBLD1, PALD1, AK8, TMEM71, EXOC1, VWA7, TCERG1, WDFY4, CD302, RASL11B, BEAN1, NT5C3A, MTCL2, HIGD1A, CD4, PIWIL1, NEK9, ARF1, ERICH5, POLDIP3, CD48, ST3GAL5, SGSM1, PTPN21, PTAFR, IFT140, DNM1, TP53INP1, UBQLN4, UROS, ICAM5, SERINC2, TOR4A, STX1B, CD300A, FBXL4, WBP2, STXBP4, ATP5F1C, RASAL3, VMA22, SAMD15, IL16, CDC42BPB, PRKAR1B, DIAPH3, SMPX, IGFALS, TRIM45, ZSCAN29, RBM47, RBM11, COG1, FMNL2, PAPSS2, STK32A, MPV17L, SGK2, LYPD6B, DOC2B, TLR5, FBXO8, LTA4H, HIGD1B, ZNF704, BIRC2, PNPLA6, RNF126, GSDME, FECH, IDH3G, PRRT1, MKLN1, F5, MED29, SELENOM, DYRK1B, TRIM46, KLHL21, RNASEH2C, QTGAL, CLEC2L, THADA, SLC35G2, CABCOCO1, RASD2, TNFRSF10D, RNF175, ZNF616, CPM, FAAH, TRIM7, KIF17, NDUFC2, ZMPSTE24, AIG1, SNX20, SH2B3, P3H2, SPN, TOM1L2, NUDT3, ENY2, CDK2AP1, BZW2, DIABLO, TGFA, JADE2, SRM, RUNX1, ZMAT1, CLBA1, INA, USH1G, GPD1, GDAP1L1, ADGRE1, NEFM, H3C6, RUNX2, DENND2A, NEUROD6, ATP6V1E1, CXCR6, RHPN1, LY96, RGL2, ARFGAP2, ZDHHC23, NPC1, CDH26, FGD2, PHB2, THY1, KLRG1, MYO1H, DUSP16, ALOX5AP, NPPA, FLT1, NIN, ZNRD2, GOLT1A, KLC3, GAPT, SAMHD1, GSAP, TXN2, NME5, CERKL, WDR75, FADS6, NOXA1, SLC6A15, ZNF780A, PCSK1N, INHA, LRRC25, PRRG4, EIF4EBP2, SMIM7, ALDH1A3, ACVR1B, SLC20A1, MON1B, PRSS3, DCAF8, TRIM38, HACD4, CPEB1, BBOF1, RIBC2, ZBTB38, FAM13A, SPIDR, CDC42, CPNE9, HK3, ACTR10, TRNP1, FLII, PDS5A, DHX57, NEUROD1, AKNA, IL6R, HS3ST5, RCBTB2, REEP4, DIAPH2, GABRG2, ABLIM2, TNFSF8, RASGRP4, TRPV3, MRPL55, CHCHD6, DDX23, TOP2A, RTL8C, ARHGAP29, PKIB, SRMS, POPDC1, CTLA4, TRAP1, DEGS2, SPDYE3, KCNH8, VSTM2L, ZFP36L1, ZNG1E, NOP58, SMIM45, CARNS1, VRK1, PHF7, NDUFA5, GLDN, BMI1, C17orf67, MRRF, CHL1, SKOR1, H4C8, TTC7A, PARVG, PAAF1, TBCB, EBP, HEATR5A, FAM167B, RMND5A, NTNG1, CSF2RB, FLT3, COXFA4, PBRM1, IRAK1, CZIB, SLIRP, KIF1C, SYK, PIGV, NMRAL1, CABYR, NUP93, ACP1, C1QTNF4, KCNAB2, ATG9B, CYP2C8, TRAPPC6A, SCUBE1, ABCB6, TMEM184B, SLC7A4, CASC3, HERPUD1, RGP1, STON1, CD3E, PLA2G4A, ETS2, ITSN1, CHMP2A, DENND5A, DOCK2, TASP1, ORC3, SLC2A5, KIF5B, KLRB1, KIF3B, HLA-DRA, DENND11, CSF3R, LAMP5, EEF1AKMT2, PSMD12, ENAH, TBL3, PDK1, CDK5RAP2, EPHA8, JHY, TMEM138, CEBPZOS, PARP2, COBL, BCL2L15, MARF1, METTL1, ITGAL, ASPN, IKBKB, MMAB, TGFBR2, PGGHG, RTBDN, HEXIM1, KLHL17, PCK1, HMCN2, ABHD14A, OR7D2, TGIF2, CASP1, SEC61A2, SV2B, GIMAP6, ACE, DEXI, A2ML1, SATB2, RASSF5, G0S2, CD93, RAB27A, WWC2, SNRNP48, PYGB, NRGN, RBP7, S100A3, NDRG4, CD2, PPM1J, VPS33B, SPIRE1, FCRLA, ADORA2A, HACD1, MANBA, POGK, KLHL2, COX7B, RAB3A, C9orf50, DECR2, EEF1A2, TOR1AIP1, MOB1A, PPP6R1, DDX41, ITGB2, MINK1, ARL10, TBC1D14, DOK3, COL24A1, ALKBH3, MARCHF1, NOL6, ACR, SLCO2B1, SH2D7, RNF185, SNTB2, CALM3, FYCO1, SPRYD7, RALBP1, PIK3CD, SLC30A1, ARHGAP9, PSMG1, VEZF1, ENO2, ALG9, ZFP36L2, PLEKHA7, STAG2, ACOT7, MERTK, SLC37A2, ARK2C, PRKCG, PRSS27, ENTPD1, MBNL1, CARD6, LETMD1, MAPRE3, LRRC40, WNK4, SLC2A9, CPNE6, CD84, GRN, SLC7A6OS, SLAMF6, PURA, RILPL2, PPME1, VNN1, CARD9, ATXN1, NT5M, GIMAP8, NANOS1, CIRBP, ME3, BRD9, LUC7L, HPCA, PPP3CC, DOK2, RRM2, SYNPO2, DIPK1B, CEACAM1, LRP10, HHIPL1, GIMAP4, S100A4, SORL1, TAFA3, VENTX, CASP12, NECAP1, BPIFC, AKR7L, CDRT4, CGAS, IL27RA, PTCH1, MRTO4, IKZF3, NOD2, RAMP2, SLCO3A1, COX6B1, DCUN1D2, MANBAL, SLA, ZBTB10, SCART1, MPZL1, LRRC20, HNRNPA1L2, ILRUN, MKI67, RBM23, LILRB1, TEP1, STK4, IKBIP, HIPK1, FBXL2, ADCYAP1, SWAP70, LRIT2, ITGA5, LYSMD3, TRAF3, SPOPL, PPP1R3B, MSH5, IRAK3, FOXD4, PIK3AP1, TRAPPC2L, KCNE3, SNRPA1, TMEM160, ALDH8A1, CDKN1B, HHEX, TAF11, MAK16, ZNF540, ZNF112, UBXN6, IGFL4, IL10, PSMC3, CARD8, PABPC1, ZFP91, RNASET2, GAP43, P4HTM, ZFYVE9, FLT4, SLC16A6, ATP5MC3, SLC25A22, NR2F1, OSBPL9, MAPK3, DDIT4L, VNN2, QPCTL, FOLR2, CFAP100, CIPC, CGGBP1, NAGPA, SPRYD3, SCN1B, IER3, SYTL4, VANGL2, CCDC88B, TMEM266, GPR132, HCFC1, FKBP1B, TRAM1L1, NKPD1, MYO10, NPM2, HUWE1, ISLR2, FAM90A1, H2AC6, APLP1, PRDM1, ETV4, PSMA3, ENOSF1, MRGPRF, HAVCR2, CREBL2, LSM5, FBXO30, JMJD4, DCTN6, GCAT, FAM111A, NECTIN1, ADAT2, ADHFE1, PNMA8B, STX1A, DDX25, PACSIN1, MISP, ISCU, RS1, BRINP2, MRPL32, ZNF365, YAP1, DCAF4, GK5, COQ4, LAMB2, ANGPT1, CDC42SE1, NDUFA6, SERPINF2, C2CD2, NPPC, THEMIS2, NDUFV1, PBLD, XKR4, JCHAIN, ATP1A3, ACSS1, IGF2R, PEX11G, SYCP2L, SUPV3L1, OPHN1, CGNL1, DRC7, TAC3, PHF8, PDCD6, PPIL6, ACTR3B, SYP, TIE1, TP53I3, RGS12, PHEX, FAM78A, TINCR, STAT6, MTTP, IRF5, GPR183, YY1, PNMA3, RGS18, REEP6, HPGDS, SNCG, RNF145, WDR76, ASXL2, SLC17A7, ZNF469, DSE, KIFC1, PXN, GREP1, PEMT, SLC5A4, ZFYVE27, USP21, ST6GAL1, CDC45, MECR, RANBP3L, SLC35E3, DPAGT1, H4C9, CIART, LUC7L2, AGK, KRT81, ABCC6, PSMB4, SCRIB, TECTA, TTC39C, CHRNB2, CD86, PYCR3, FGL2, C1QB, PEX11B, RAPGEF3, MYO18A, VPREB3, B3GNT4, ALB, NRN1, CBL, CA11, KMT5A, MEIOB, RACGAP1, AMY2B, P2RY8, WNK1, AKR1C3, TLR7, GBP3, ECH1, SOCS4, FLI1, PRCP, POU3F3, COPS7A, SLC38A2, H2AC11, UTP11, ZBTB18, ROR2, CDC123, SKAP2, CD7, STXBP2, RAB37, SH2D5, FBLN1, DTNB, EMX1, ELK4, ACACA, LIN7B, ZBTB37, ATP13A2, RUNDC3A, GRAMD2B, FCGR2B, IFT27, GPRC5B, TMOD3, FCHO2, LPCAT2, ANKRD54, GRM7, TNFAIP3, GIMAP1, OTOP2, CDH20, TRAF3IP3, IFT122, BEX2, TGFB1, KLHL8, MLEC, POFUT4, SYTL3, TDRD7, TIMM17B, ABHD11, DYNC1LI2, RNF115, TVP23C, ZNF554, TM7SF3, LRP1, PDIA6, ARL6IP6, SOCS7, TMCO4, PNMA6A, GOLPH3L, ACOT4, ZNF853, PCDHGB6, GALNT14, IFT25, DRC5, NDUFB9, CLIP2, LYZ, PRELP, PGM5, TPBGL, ATP6V0E2, C6orf141, PRKCH, HIPK4, STMN3, IL23A, AMY2A, SYS1, KMT2C, SYT7, PTBP2, PPARA, RGS4, UCP2, RBM48, FCGR2A, TNS1, RUBCN, ARHGAP35, SYCE1L, POLA1, TRIM5, CBLN2, PDE4DIP, GALNT9, KY, GSDMD, ZNF682, PTS, TMC8, IGF2, ARAP1, ZNF558, ZNF143, CLEC2B, DNAAF11, AKR1C2, GSTA4, TLR8, LPAR6, STMN1, CHRDL2, KATNIP, LILRB2, SLC9A4, ARHGAP42, HDLBP, PTPRC, PHF19, CPLX1, MEIS1, INAFM1, RAB11A, TMEM125, SAMD4A, MED1, TNFSF13B, H1-2, SNRPB2, AHRR, ZNF441, WBP2NL, RAI14, MRPL2, MS4A15, UQCC1, CIITA, ARID3A, ZGRF1, NEFH, TLR3, ASAH2B, NCF4, ADGRG6, SRGAP2, DHFR, SGSM3, PRR33, C16orf54, ELAVL4, MACIR, MRAS, CTNNBIP1, AGAP4, CSMD1, RBM17, EGLN1, MAMDC4, TMX1, KCNIP1, TBC1D9B, ALG1L2, COX7A2, UPP1, RNASE6, CALHM2, INPPL1, GPC1, GDAP1, BCAS4, FNDC10, RCC2, GAREM2, TRPC1, SMKR1, DNAJC30, DCTN3, PIK3CA, ADAM32, PARL, SAP30L, DPH6, WASF2, PYGM, LRRC49, MARCHF8, NIPSNAP1, ZSWIM8, SHKBP1, PLXNB2, ZCCHC17, WASF3, ARSG, STUM, MRC1, MFAP1, CERS2, PCDH18, ZNF217, KCTD12, CD300LF, H2BC4, ZC3H7B, AR, SNX19, AP1M1, KLF13, HSPA6, TCIRG1, CPQ, ABCA7, TFEC, PIK3R6, OTUB1, C6orf136, STEAP3, SIPA1, ARHGAP45, PPM1D, CDH23, SLC25A30, ANKRD40, GLMN, TRAIP, IKBKE, TBX6, EPS8, LOXL3, ELAVL2, RTCA, DNAJC21, KLHL6, ABCG5, SNAI3, ACTN2, PLCG1, BMERB1, AQP8, PRPF38B, GPR160, PTGS1, ARMCX5, AACS, FILIP1L, THTPA, MPP3, ZNF596, SLFN13, GLB1L3, KCNIP4, IQCE, HPRT1, ZFR, CGREF1, PARD3, MSC, GNG3, TTC19, SLC34A2, CCNH, MED6, BOLA3, MFN1, ATG16L2, TMEM178A, SETD4, RBMS2, HRK, HS3ST2, NIT2, HBB, BBS5, HBQ1, PREX1, EIF3K, NT5DC1, AXL, HARS1, RBIS, GPSM3, HBA1, LRCH4, PEX16, JAML, FCHSD2, CFP, SLC7A8, SNCB, TAL1, COLQ, KIAA0513, CYGB, PROB1, GPR161, GRIK2, ERCC6, SERPINA1, KMO, RAB26, SLC9D1, SDCBP, CA14, TNFRSF8, SDHAF4, MRPL15, NWD1, TMEM140, RGL3, CABP1, VDAC3, MAP1LC3A, MAFG, UBTD2, GABRA1, CFAP184, ERMP1, PRKRA, MSL3, EID2B, ZFAND2A, OLFML2B, POLR2C, STOML1, CHRM1, FAIM2, SASH3, HGSNAT, CTSZ, IGFN1, TMC6, SRSF5, COLGALT1, SSH2, ZNF813, CA10, P2RX7, KLHL36, HIPK2, UTP15, BHLHE41, EXPH5, WIPF1, TMEM222, RIPOR3, KPTN, RASSF3, NAPA, DLG5, ATM, PLXND1, ZDHHC2, CKMT1A, CFAP157, DYNLT5, SURF2, PTPN22, ZNF432, SIRPB2, SLC41A1, RHBDL3, PSMA5, MOB4, COL27A1, SLC25A11, NKAPL, HIVEP1, ERGIC1, ALKAL2, PARD3B, PAK6, SETD7, LCA5, MYH9, MPI, NLE1, MORN4, C6orf118, FGD6, PDCD2L, GIMAP2, GPX4, ATP10D, SFXN3, DDX55, SRGN, TMEM255B, RND2, C5AR1, TRMT11, SLC6A7, TAB2, NPY1R, CWF19L1, ZNF534, MAML2, PCYOX1L, SEZ6L2, SCIN, FMNL1, UBAP1, ZNF609, P2RX6, TFAP2E, CHAF1A, ATP6V0A1, PHYHIP, LRRC14B, NPR1, C3, COL8A2, RIN3, ALKBH2, ABHD15, ZNF517, CTDSP2, ZNF518B, ZNF334, LIPH, CHLSN, ABCA5, ATP5PD, HSD17B11, TARBP1, FIBP, CDK11A, ARMCX3, KDM1B, LRRC32, CLDN7, H2BC12, WIPF2, RNF130, GPCPD1, CDK6, ZNF618, LDB3, MYO7A, PDS5B, SMIM10L2A, GPR146, GCN1, HMGN2, IL18, BRWD1, AKR7A3, NFKB1, MFNG, DPYD, FYB1, RPRML, NAT10, FRMPD3, CDHR3, ZNF883, LMF1, SAMSN1, SNRPF, TUBB4A, MTERF3, CD53, RAB39A, NT5C2, SLC2A6, SH3PXD2A, PMS2, KCNJ8, CAPNS1, CMTR2, MRPL58, USP11, SLC6A12, ATP6V1G2, SLC4A5, FOXJ1, NRSN2, ZNF418, TRAK1, ZBTB1, RP2, IL10RA, IGF1R, APBA1, UNC5A, PA2G4, CCDC88A, YPEL4, MBNL3, INAFM2, SCTR, LRP5, KREMEN2, ARHGAP40, CMTM5, DEK, LPP, TOMM40, THOC7, ADAM11, ROCK1, ANKS1A, SP1, ATP6V0D1, ARHGDIG, BTK, TOMM20, MDH2, PIANP, P4HA1, NAA80, ITPRIPL2, ARHGEF6, AIDA, HSD17B8, PIGBOS1, MAL2, HGFAC, SEPTIN1, C1QA, ANKRD16, FGD5, ZNF14, TIMELESS, RNF157, BAHD1, CPVL, OLFM1, SRSF2, PCSK2, RARS1, MRPS10, UNC119B, ZNF385C, ARL6IP1, RBM3, CARMIL2, NUAK2, CHGA, GDF11, GNG13, TK1, SMYD5, PTPN14, CXCL14, S1PR3, PAN2, TAF3, PIK3CG, ATCAY, POLR3F, MLF2, CCDC116, RCSD1, ADCY7, MYO1F, TKFC, WSCD1, AFF1, MRPL30, NGEF, TMEM151A, TMEM54, GAB2, NCAPD2, NOMO1, IL13RA1, RCN3, ZNF629, GNA13, AMMECR1, SNCA, MTUS2, TRAF5, HACL1, SLC17A6, CBLN1, MXI1, SVOP, HSPBP1, WAC, PALLD, ZNF106, PEAR1, SYT5, ANAPC13, PEX39, AOAH, DCAF16, CDYL, SASH1, CAMK1G, DLEC1, TDRD5, PTPRH, TBC1D24, PARP4, LBHD2, CD37, ASCL2, VARS2, CPED1, RARB, GALNTL6, ABCG1, CRB2, HIC1, CCDC102A, KCNQ1, RASL10A, PTPN3, MIX23, BBX, IQGAP1, NDUFS8, MYBPC1, PDCD5, TSR2, ASIC2, LRP4, HLA-DPA1, CDHR1, NIFK, PIK3R5, NRIP3, RBM4, MYG1, NYNRIN, PSMD13, LCP1, FAM174B, TAF9B, FOXO4, PEAK1, TRIM56, EXOSC5, RRP9, SLC15A3, ZNF664, COPE, CCR5, GSS, WDR81, MEGF8, TBL1X, PLK2, ABCB9, PPP1R1C, LRRC9, TMT1A, MAF, SRGAP1, SLC25A3, ERCC3, TLR6, ANGPT4, RFLNB, ANGPT2, SELL, POPDC2, H2BC6, CCDC188, UPF2, SMARCC1, ITGB1, ITPA, MANSC4, SATB1, SUV39H1, STAB1, CSF2RA, DYNC2LI1, NDUFS4, DMRTC1, TRIM72, SPINT1, IL17RB, SDR16C5, CTSV, SLFN12, SPATA7, CMKLR1, GPI, MPDZ, CACNB1, CTNNA1, ADAM33, MIEF2, CALHM6, MAP4K4, ADAM10, SCG5, UBXN8, MARK1, CAMKV, COQ3, ARID1A, ABHD12, VSTM4, MGAT1, C11orf21, APOBEC3F, ORC5, AMOT, HPS3, CCR2, PRMT1, OPTN, SLC4A2, SULT2B1, COX6C, CIZ1, CFC1, PLCXD2, NUTF2, KLHL5, CALCOCO2, GJA1, RABEPK, SUN2, TMEM128, WDR6, CRTAP, LANCL2, RRN3, MEFV, ARHGAP5, KYAT3, CHAF1B, HSD11B2, TMEM163, BTN3A2, SCYGR4, PLXDC2, ITGB5, EXOSC9, CASS4, RBP4, ARHGAP15, KIF12, FARSB, POLDIP2, ALG14, MIS18BP1, ATP6V1F, SOS1, LYNX1, MINDY1, VWA2, IKZF1, RNF166
